Paper: PMC10763459
Source: Rummagene, which extracts columns of genes from supplementary tables. Genes are given as human symbols even where the study used another organism, and not in the table's order.

Column: 40360_2023_718_MOESM1_ESM.docx-0-Target_genes
Caption: select eligible IVs. First, the cut-off for minor allele frequency was set to > 0.0**1**  Supplementary Material 1
Genes (94): ABCA1, ABCB11, ABCC8, ABCC9, ACSL4, AMY1A, AMY2A, CALCR, CBR1, CFTR, CPE, CPT1A, CYP11B1, CYP17A1, CYP19A1, CYP1A1, CYP1A2, CYP21A2, CYP2A6, CYP2B6, CYP2C18, CYP2C19, CYP2C8, CYP2C9, CYP2D6, CYP2E1, CYP3A4, CYP3A5, CYP3A7, CYP51A1, DPP4, EPHX2, ESRRG, ETFDH, FBP1, GAA, GANAB, GANC, GLP1R, GPD1, GPR119, GSTP1, HSD11B1, HTR2A, HTR2C, IDE, IGF1R, IGFBP7, IKBKB, INSR, KCNJ1, KCNJ11, KCNJ8, LPL, LRP2, MAOB, MGAM, MME, MPO, NFKB1, NFKB2, PCSK1, PCSK2, PPARA, PPARD, PPARG, PRKAA1, PRKAB1, PTGS1, PTPN1, PYGL, RAMP1, RAMP2, RAMP3, RXRA, RXRB, RXRG, SERPINE1, SI, SLC29A1, SLC5A2, TRPM4, UGT1A1, UGT1A10, UGT1A3, UGT1A4, UGT1A6, UGT1A7, UGT1A8, UGT1A9, UGT2B15, UGT2B4, UGT2B7, VEGFA

Column: 40360_2023_718_MOESM1_ESM.docx-0-Ensembl_ID
Caption: select eligible IVs. First, the cut-off for minor allele frequency was set to > 0.0**1**  Supplementary Material 1
Genes (92): ABCA1, ABCB11, ABCC8, ABCC9, ACSL4, AMY1A, AMY2A, CALCR, CBR1, CFTR, CPE, CPT1A, CYP11B1, CYP17A1, CYP19A1, CYP1A1, CYP1A2, CYP21A2, CYP2A6, CYP2B6, CYP2C18, CYP2C19, CYP2C8, CYP2C9, CYP2D6, CYP2E1, CYP3A4, CYP3A5, CYP3A7, CYP51A1, DPP4, EPHX2, ESRRG, ETFDH, FBP1, GAA, GANAB, GANC, GLP1R, GPD1, GPR119, GSTP1, HSD11B1, HTR2A, HTR2C, IDE, IGF1R, IGFBP7, IKBKB, INSR, KCNJ1, KCNJ11, KCNJ8, LPL, LRP2, MAOB, MGAM, MME, MPO, NFKB1, NFKB2, PCSK1, PCSK2, PPARA, PPARD, PPARG, PRKAA1, PRKAB1, PTGS1, PTPN1, PYGL, RAMP1, RAMP2, RAMP3, RXRA, RXRB, RXRG, SERPINE1, SI, SLC29A1, SLC5A2, TRPM4, UGT1A1, UGT1A10, UGT1A4, UGT1A6, UGT1A7, UGT1A8, UGT1A9, UGT2B4, UGT2B7, VEGFA

Column: 40360_2023_718_MOESM1_ESM.docx-1-Drug_target
Caption: select eligible IVs. First, the cut-off for minor allele frequency was set to > 0.0**1**  Supplementary Material 1
Genes (18): ABCC8, CFTR, CYP17A1, CYP21A2, CYP2D6, CYP2E1, CYP3A5, ETFDH, FBP1, GAA, HTR2A, IGF1R, KCNJ11, LPL, MGAM, NFKB2, PPARG, SLC5A2
